Paper: PMC4234640
Gene lists read by software from the paper's tables and supplementary files (Rummagene). Names were converted to human gene symbols, whatever the organism studied; row order is not kept.

Column: pone.0113090.pdf-2-Unnamed_0
Genes (5): IL10, IL2, IL4, IL5, TNF
